Paper: PMC10239159
Gene lists read by software from the paper's tables and supplementary files (Rummagene). Names were converted to human gene symbols, whatever the organism studied; row order is not kept.

Column: 12864_2023_9408_MOESM2_ESM.xlsx-Additional_file_2_Table_S1-Gene_Symbol
Caption: Supplementary Material 2
Genes (239): GRID2 CHRNA7 GRIN2B TGFBR1 GRIK3 BDKRB2 CXCR4 TRPV1 IL2 FCGR3A FTCD NTRK2 TGFB1 FGFR1 CASR C5AR1 GLS HTR2A GHR TLR2 APP GNRHR TLR4 PRLR CHRNB1 FLT1 DRD1 PPARG SHC1 GNAS CD40 IL6R NCOA1 GABBR1 MET CD320 RET CCR1 IL4R GPT RYR2 GRIK4 IL1B GRM5 IL1RN GLUL IRAK4 EDNRB IL6ST NGFR TACR1 EGF GRIK5 GCLC F2RL1 IGF1R RARA SRC GRIN3A GRIA3 CCR3 ITGB3 AGER FGFR3 CCR5 NR3C2 IL7R EPOR GRM1 IL2RA FGFR2 KDR NR3C1 IL18R1 CHRNE ESR1 TSPO GHSR LDLR GRM2 GRM8 TGFBR2 GRID1 CD4 KIT PGR HTR1B IFNG GAD1 GRIP2 VEGFA ADRB2 RAPSN GLUD2 HTR3A GRB2 LHCGR RXRA SLC1A1 CCKBR THRA GRIN3B HTR1A IGF1 NAGS JUN NR1H4 TNFRSF10B SLC17A7 NR1H2 IL12RB1 SLC1A2 FPGS ERBB3 VDR PELP1 CNR1 ERBB2 GLUD1 AGTR1 PPARA FPR1 TP53 OXTR PDGFRA MAPK1 IL1R1 PIK3CA CHRND IL10 NTRK1 PDGFRB CSF1R CXCL8 ERBB4 PTH1R ESR2 FCGR2A CXCR2 CXCR3 NR1I3 OPRD1 OPRM1 AKT1 CSF3R DRD2 ADORA2A IFNGR2 GRM7 EDNRA APOE MC4R MUSK INSR CHRM2 GRK2 CHRM3 CCKAR GPT2 IL2RG DRD3 CCL2 FAS ITPR1 GCLM SLC1A6 GAD2 DRD4 FOLH1 TNF TLR9 GRINA GRIA2 IRS1 AGTR2 PLAUR IL4 NCOA3 GRM3 ITGB1 GRIN1 ADRB3 CCR2 P2RY12 GRIK2 HTR2C RYR1 NCOA2 GRIA1 NR1I2 LEPR ADRB1 P2RX7 TLR3 AR TFRC AHR TNFRSF1B GRIN2C EGFR CXCR1 CALCRL MC1R TNFRSF1A BDNF SLC1A3 ADRA2A THRB IL6 GRIN2A INS GRIP1 LRP1 GOT2 AVPR2 CHRM1 IL2RB FOS TRAF6 OPRK1 IFNAR1 RARB GRIK1 ADORA1 F2R JAK2 PTPN11 TSHR SLC1A7 LEP NCOR2 GRIN2D CHRNA1 NGF DLG4 GRM4 GRIA4 GRM6 BMPR2
